Source: Rummagene, which extracts columns of genes from supplementary tables. Genes are given as human symbols even where the study used another organism, and not in the table's order.

Genes (18): TIMD4 CALML3 DNAJC5B NCCRP1 THEMIS RHCG SACK1C GPR174 GGT6 PTPRC A2ML1 PLA2G2D KRT17 PKP1 RHOV SPRR2F TRIM29 FETUB
Column: fgene-10-00292.nxml--Gene
Caption: multivariate survival curve between high risk and low risk were significant (P = 7.02e-14) (**Table 6**)  Multivariate Cox analysis for lifetime-predicted value of genes coxph(formula = Surv(futime, fustat) ∼ THEMIS + RHCG + PLA2G2D + NCCRP1 + AL365361.1 + AC243960.1, data = rt)THEMISRHCGPLA2G2DNCCRP1AL365361.1AC243960.1

Paper: PMC6459964
